Paper: PMC13796328
Source: Rummagene, which extracts columns of genes from supplementary tables. Genes are given as human symbols even where the study used another organism, and not in the table's order.

Column: DataSheet1.pdf-10-Gal9
Genes (10): CD86, TNFSF18, HAVCR2, ICOSLG, CD40, CD80, LAG3, CD70, CD274, PVR

Column: DataSheet1.pdf-12-CD69
Genes (13): BTLA, CD27, TNFRSF18, TIGIT, CD96, HAVCR2, TNFRSF4, LAG3, ICOS, CD69, CD226, CD47, CTLA4

Column: DataSheet1.pdf-13-AE0
Genes (8): KLRC2, CD28, KLRK1, KLRC1, NCR3, CD40, CD160, CD86
